Paper: PMC4306919
Gene lists read by software from the paper's tables and supplementary files (Rummagene). Names were converted to human gene symbols, whatever the organism studied; row order is not kept.

Column: srep08057-s2.xls-12vs12-Unnamed_15
Caption: Supplementary InformationSupplementary Table 3
Genes (808): ECPAS FBXO9 CEP85 CDYL ADCY9 CCDC40 RUFY2 RABGAP1 MTHFD2L PDE3B CLIP1 TRABD2A SMG1 TLK1 NPAS3 CEPT1 LMBR1 SNX27 TMED2 ALS2 DUSP16 RUSC2 WDR37 SLC15A4 MERTK TET1 PLEKHA2 LDLR PSMD1 PHIP ENGASE VPS35L SLMAP HABP4 TXNDC16 FIG4 MSH3 DROSHA PHF21A RCAN3 CLASP1 TTC39C HLF HERC6 MAPK9 CTSC NSD2 WDFY1 HERPUD2 ZNF569 LRCH1 NUP98 GFM2 FBXL13 POU6F2 SRBD1 ZNF124 PLEKHH2 EGLN1 PIGR DOCK6 TPST1 DYNC2I1 ANKRD17 SUMF1 PRKD3 BROX SMO NFATC2 UGGT2 SPPL3 NXPE4 ABCA13 TMEM138 TSPAN8 KIF5B MDN1 MYO5B SUCLG2 SLC7A1 SCARF1 BTBD7 SHOC2 RASGRF2 C1QTNF3 CYP20A1 PIK3CA HADHB PDS5B RAB3GAP1 RNF170 PPP6R2 ASXL1 MVP ZNF3 URI1 TTLL6 KATNAL1 PRPSAP1 ALG8 ATP8A1 CUL2 NDE1 ASPH ITGA7 TUT7 CLK1 AGO2 CHKB MAPK1 DDI2 CNTROB PCED1B PPP4R3A MYO9B GRHL2 TMEM131L ATP13A3 IFT38 MAD1L1 PRMT2 NAALADL2 AP4M1 CCT3 FKBP3 CCDC134 IFT122 PLEKHM1 WDR20 VPS13C HSDL2 RNASEH2B SLC38A10 NUP160 ABCB10 CHST15 TBCEL ZMYND8 BRWD1 EDIL3 SLC33A1 AGK NMRAL1 HECW2 OGA PRUNE1 TGFB1 QTMAN ZCCHC4 SMARCD1 SP100 SS18 DGKH BTAF1 GALNT2 PHLDB2 ITFG2 BCL2L1 ANKAR LIFR KCNN2 BACE2 CHD1 DES TMEM59 RAB6A PATL1 C3 CCNY MYOF ZHX3 ZFAND6 SNRK SETD5 NUP54 UGP2 AXL ABLIM2 DCLK2 MMS22L DDX21 SLTM ZDHHC3 TRIP12 ZC3H7B HPS5 ACER3 GLG1 C17orf67 TGFBR2 ILF3 CAMK2G NOLC1 TTC13 RAPGEF2 USP54 VPS36 NFIB CRKL SCAPER SLC4A4 ARHGAP5 SPAG9 GLIS3 LZIC TNFRSF21 ZMYM2 VRK1 ENOPH1 RAB23 DAGLB TFDP2 IGF1R MKLN1 PILRB CDYL2 CNOT11 PTTG1IP TMPRSS2 DRAM1 CCDC66 HIPK2 C2CD3 ILKAP TOP6BL AUTS2 FERMT2 SIN3A SCLT1 TAOK3 DICER1 BAZ2A ZCCHC14 ASH2L SHKBP1 TOM1L2 ATP10B SLC41A2 MIMS1 NOL7 SHPRH GLS SNX1 CDK8 CAMLG RICTOR YAF2 KMT2C SRSF4 SLK SNRNP70 BANP ANKRA2 ARHGAP12 UBR2 COA1 UBXN2A ZEB1 OGDH RASA3 PLOD2 YME1L1 PMM1 ARSD CSRNP2 IKBKB BBX MAML2 TSG101 EPB41 COX5A DEPDC1B SND1 FBF1 BAZ1A TGFBRAP1 RNF213 FARS2 SLC20A2 PLEKHM3 FLNB ADD3 SEC61A1 ETNK1 SMAD6 SEMA4B DOT1L GAPVD1 ERBB2 DNAH14 TOM1L1 AGAP1 ELP3 EPB41L2 N4BP2L2 ABCB7 MYO6 MID2 TUBGCP3 CBLC MRPS35 FOXK2 CDH17 LINS1 ZDBF2 ZNF638 SLC7A6 RBPMS NECTIN3 CELSR1 MCU THNSL2 UBE2D2 CHD1L PROM1 MYO1E APPL1 MOCS1 MCCC1 VAV3 ANKS1B TLCD4 TBC1D12 CARD6 SYNE1 RPRD1B PALS2 CAST KRABD5 MTO1 DPP8 TERF2 CUX1 MLLT3 ABHD2 PRPSAP2 POC1B GNAQ P2RX4 TBC1D20 SEL1L3 CARM1 MMD ARHGEF7 PPP3CC KDM4C SOX13 SPAG16 TNIK SEMA3C CEP350 ZCCHC2 TRPM7 VAMP3 NAB1 PIP5K1C ADGRA3 ICA1 GPR137B TRAPPC6B UTP18 EIF4E3 DMGDH RSRC1 SOBP DHRS3 ARMC2 KIDINS220 ODR4 HTT CAMK2D HAGH TBCK RIC8B PDXK RNF19B MAPK8 P4HB TNRC6C SIRAL2 SCAF11 REPS1 PLPBP KANSL1L SMYD3 CTBP1 VAPB HYCC1 ZNF707 FGFR1 ZNF79 STAM DDX55 PSMA7 SLC9A1 B4GALT6 DLG1 FRAS1 HERC2 SCMH1 PROSER3 PIK3C2A KIF2A ANKRD27 C6orf136 FAM193A UBE2R2 PFKP DLG5 ZC3HC1 GFRA1 PHACTR4 SUCO OTULIN EIF3B PTPN13 HMGCL PRKAR1B SANBR ORC5 INSR RNF150 HNRNPM DHX34 RELL1 THADA YAP1 KAT6B FARSA KATNIP SORBS1 SUZ12 XRN2 CSPP1 DBP BCL2L13 STXBP5 C1orf116 SUPT20H STT3B CWF19L2 CBFA2T2 SLC2A5 TNFRSF11A SVIL SLC11A2 GBF1 SYTL2 USP45 TEAD1 DOCK5 RAD54L2 TCAIM ARID2 DCP2 LEPROTL1 EPHX2 C9orf152 TNPO3 PUM1 ADAR SLC12A2 DNA2 SNX5 QKI AP1G1 CDC14A FGD6 PNRC1 BCLAF3 GAK CEP104 MROH7 WWC3 DEK ITGA8 POLI WDR41 GLI1 ZMPSTE24 SETBP1 SMARCA5 DHX33 KPNB1 PTPN22 ZNF362 RPAP2 TRAK1 PPFIBP2 MACC1 CCDC138 PRPF8 RNF168 MAGI1 VLDLR TAOK1 KLHL8 CLASP2 HIPK3 EML1 PRUNE2 DOCK11 SDF4 PATJ SCAF8 ABL2 TALDO1 ADSL HECTD1 FNBP4 CD74 ECE1 ASCC3 TRAPPC10 FNIP1 SNX11 ZNF81 CDR2 HIP1 RAB3GAP2 MCM3AP ST7L USP47 ZKSCAN1 BAZ1B TNS4 PIAS1 CEP128 NCOA6 RBM5 LMBR1L SBF1 ITGA1 COG1 ZNF766 CLIP2 LGALS4 ZBTB44 RNF121 COMMD10 YPEL2 PBX3 CD99L2 CNOT10 BACH1 GNB4 CAMSAP2 PCNT IRAK3 NF1 CCSER2 NFX1 RNF214 IKZF1 BMPR2 PGD METTL24 ZC3H6 GDI2 SAFB MPP7 GOLIM4 CNOT9 SATB1 TARS2 FLVCR1 DNAAF5 FCHSD2 RC3H1 PDS5A ABCC4 SLC1A4 RTN4 CBL CDK17 SLAIN2 AHNAK GSE1 SLX4IP DNAI4 CD53 KLHDC1 METTL3 WAC TMEM184B TRAPPC8 CTCF LCOR CORO1C AFAP1 GNB5 TMCC1 PRR5L FASTKD1 NNT TANK EPHB4 CRLS1 CREM HSPA4 EVC2 SPG21 MIER1 SSR1 TMEM245 DOP1B CCAR1 TNFRSF10B RBM6 TMEM41B FANCM NBAS ITPKC MBOAT1 UBAC2 SKA3 MFSD8 ADCY5 CPED1 SMYD4 FBXW7 ATP2C1 MTA3 GOLGA1 CMKLR1 EPHB2 APPL2 DYM MID1 TPM1 SIRT5 ISOC1 MSLN ELF2 PRDM2 WIPI2 ARHGEF26 POLR2A NDUFB2 PUM2 TMEM71 SLC44A4 TBC1D9B RAB2A TRIO ESRP1 ZNF586 PCMTD1 EP300 DNAJC2 SAFB2 STRN3 RAVER2 UPF2 RNF216 SETD3 RSL1D1 PLCD3 ADGRL3 FGFR2 MGAT5 ZC3H13 VPS8 SPAG1 NEK1 UIMC1 TNKS2 STX5 RANBP2 AFF1 TRMT2B ZNFX1 CLNS1A FABP1 BCL2 KRIT1 IPO8 MAP2K5 TRAPPC9 DNAAF9 RABGGTA NIPSNAP2 MET PI4KB PDHX TAB2 TMEM65 ZFY ZFX DNAJB12 PPWD1 KTN1 KLHDC10 SMC1A REPS2 FOXN3 CCDC88C GRHPR TMTC2 SPICE1 DIP2C ZC3H18 PDCD11 ADARB1 PIAS2 HECTD4 CYP2S1 NCOR1 HMGCS2 NAXD ANK3 RSRC2 CNOT6 USP30 POMT1 GMIP TCF12 RGL3 EEFSEC RLF NCOR2 HP1BP3 DCAF1 GRB10 FAT1 SIAE PCDH7 SLC43A1 ERCC6L2 TRIT1 DEF6 ATF6 PARP8 LPAR3 STX1A TANC1 CLPX ATAD2 SEC24A FAM117B FKBP5 CCDC149 DNAJC6 EZH1 SRCAP MAP3K1 BACH2 TTC28 FBXW4 TPP2 HMGCS1 FBXO7 ZNF215 RIPK1 IFT46 THOC2 TTLL4 ANKH NPRL3 MARCHF6 GLE1 KANSL1 ARFGEF1 ACAP2 TASP1 TRAF5 ITPR2 USP40 AGPS USP22 HOMER1 PPP1R12A UQCRC2 PCMT1 NUP153 SLF2 SOS2 SHANK2 IGF2R FNDC3A BMP1 SLC30A6 CNN1 ATG7 LDB1 ATP9B CCSER1 PRKAG2 UNC13B SLC60A2 GGA3 CIART SFXN4 DENND5B AMFR RNF38 PSME3 MAP3K14 EIF3I ATRNL1 VIRMA XPO6 GRM8 ABTB1 ZNF91 KDM4B LCLAT1 HAS2
